Source: Rummagene, which extracts columns of genes from supplementary tables. Genes are given as human symbols even where the study used another organism, and not in the table's order.

Genes (8): CCL4L2, CD2, CD74, COTL1, CST7, GZMA, RGCC, RGS1
Column: gnl-19-3-410-supple1.pdf-0-GZMK

Genes (8): CD160, IL7R, KLRB1, LST1, LTB, NBEAL1, NFKBIA, TMIGD2
Column: gnl-19-3-410-supple1.pdf-1-KLRB1

Genes (1116): ABCB1, ABHD14A, ABHD17A, ABI3, ACAA2, ACAP1, ACTG1, ACTL6A, ADA, ADAM10, ADAM12, ADD3, ADGRE5, ADGRG1, ADH5, ADRB2, ADRM1, AIF1, AIP, AKNA, ALB, ALDOA, ALKBH5, ALOX5AP, ANKRD28, ANP32B, ANP32E, ANXA1, ANXA2, ANXA2R, ANXA5, AOAH, AP2S1, AP3S1, APBA2, APBB1IP, APEX1, APMAP, APOBEC3C, APOBEC3G, APOC1, APOL3, APRT, AQP3, ARAP2, AREG, ARF1, ARF3, ARGLU1, ARHGAP10, ARHGAP15, ARHGAP45, ARHGDIA, ARHGDIB, ARHGEF1, ARID5B, ARL3, ARL4A, ARL4C, ARL5A, ARL6IP1, ARL6IP4, ARPC1A, ARPC1B, ARPC5L, ASCL2, ASF1A, ATF7IP2, ATIC, ATOX1, ATP1B1, ATP1B3, ATP2B1, ATP5F1A, ATP5F1B, ATP5F1D, ATP5IF1, ATP5MC3, ATP5PF, ATP5PO, ATXN10, ATXN3, B3GALT2, B4GALT1, BATF, BAZ1B, BCL2, BEX5, BHLHE40, BID, BIN1, BIN2, BIRC3, BLK, BLOC1S1, BORCS5, BRD7, BSG, BTG2, C12orf57, C12orf75, C14orf119, C1QBP, C1orf162, C1orf21, C1orf56, C3AR1, C9orf78, CA2, CACNA2D4, CACYBP, CALM1, CALM3, CALR, CAMK1D, CAMK4, CAPG, CAPN1, CAPN12, CAPNS1, CARD16, CARHSP1, CASP1, CAST, CCDC167, CCDC57, CCL20, CCL3, CCL3L1, CCL4, CCL4L2, CCL5, CCND2, CCND3, CCNG1, CCR1, CCR6, CCR7, CCSER2, CCT2, CCT3, CD151, CD160, CD2, CD226, CD247, CD27, CD28, CD300A, CD320, CD37, CD3D, CD3E, CD3G, CD40LG, CD44, CD48, CD52, CD53, CD55, CD6, CD63, CD69, CD7, CD74, CD82, CD83, CD84, CD8A, CD8B, CD9, CD96, CDC25B, CDC42EP3, CDC42SE1, CDK2AP2, CDK4, CDKN1B, CDKN2D, CEBPB, CEBPD, CEP78, CHCHD10, CHCHD2, CHCHD7, CHD3, CHD4, CHI3L2, CHMP4B, CHST12, CISD1, CISD2, CISD3, CISH, CITED2, CLEC2B, CLEC2D, CLIC1, CLIC3, CLNS1A, CLPP, CMC1, CMTM3, CMTM6, CMTM7, CNBP, CNIH1, CNIH4, CNN2, COA3, COLQ, COMMD1, COMMD3, COMT, COPE, COQ4, CORO1A, CORO1B, CORO7, COTL1, COX17, COX6A1, COX6B1, COX7A2, COX7B, COX8A, COXFA4, CREM, CRIP1, CRTAM, CST3, CST7, CTDNEP1, CTSA, CTSB, CTSC, CTSD, CTSH, CTSW, CX3CR1, CXCL13, CXCR3, CXCR4, CXCR6, CXXC5, CYBA, CYC1, CYCS, CYTIP, DAD1, DAPK2, DAZAP1, DBI, DCK, DCPS, DCTN2, DDIT4, DDRGK1, DECR1, DEF6, DGCR6L, DHRS7, DNAJA1, DNAJB1, DNAJC1, DNPH1, DOCK8, DOK2, DPP4, DPY30, DR1, DSTN, DTD1, DTHD1, DUSP1, DUSP2, DUSP23, DUSP4, DUSP5, DUSP6, DYNLL1, E2F4, ECHS1, ECI2, EDEM2, EEF1G, EGR1, EGR2, EIF1AX, EIF1AY, EIF2S2, EIF3A, EIF3J, EIF4A1, EIF4G1, EIF5A, EIF5AL1, EIF5B, ELK3, EMB, EMC6, EMP3, ENO1, EOMES, ERH, ERN1, ERP29, ETFA, ETFB, ETHE1, ETS1, EVI2A, EVI2B, EZR, FABP5, FAM162A, FAM177A1, FAM89B, FASLG, FBL, FBXW5, FCER1G, FCGR3A, FCMR, FCRL6, FDFT1, FDPS, FEZ1, FGFBP2, FGR, FIP1L1, FKBP11, FKBP1A, FKBP2, FKBP5, FKBP8, FLNA, FLOT2, FLT3LG, FMNL1, FNBP1, FOS, FOSB, FSD1, FTH1, FTL, FXYD5, FXYD7, FYB1, FYN, GABARAPL1, GABARAPL2, GADD45B, GALM, GAPDH, GATA3, GATD3, GBP2, GBP5, GCC2, GCHFR, GET3, GGCT, GIMAP1, GIMAP2, GIMAP4, GIMAP7, GLIPR1, GLIPR2, GLRX, GNAI2, GNAS, GNB1, GNB2, GNLY, GORASP2, GPR155, GPR171, GPR183, GPR65, GPSM3, GPX1, GPX4, GRAMD1A, GRK2, GRSF1, GSDMD, GSTO1, GSTP1, GTF2E2, GTF3A, GTF3C1, GTF3C6, GYG1, GYPC, GZMA, GZMB, GZMH, GZMK, GZMM, H1-2, H2AJ, H2AZ1, H2BC8, H4C3, HARS1, HAVCR2, HBA1, HBA2, HCST, HDDC2, HDGF, HERPUD1, HINT1, HINT2, HLA-A, HLA-B, HLA-C, HLA-DMA, HLA-DPA1, HLA-DPB1, HLA-DQA1, HLA-DQA2, HLA-DQB1, HLA-DRA, HLA-DRB1, HLA-DRB5, HLA-E, HLA-F, HLA-G, HM13, HMGA1, HMGB1, HMGB2, HMGN1, HMGN2, HMGN3, HMOX2, HNRNPA1, HNRNPA1L2, HNRNPA2B1, HNRNPAB, HNRNPD, HNRNPH1, HNRNPU, HOPX, HOXB2, HPCAL1, HPGD, HSBP1, HSD17B11, HSP90AA1, HSP90AB1, HSPA1A, HSPA1B, HSPA5, HSPA8, HSPA9, HSPB1, HSPE1, ICAM2, ICOS, ID2, IDH2, IDS, IER2, IER3, IER5, IFI16, IFI44, IFITM1, IFITM3, IFNAR2, IFNG, IFNGR1, IFT25, IGBP1, IKZF1, IKZF2, IKZF3, IL10RA, IL12RB1, IL16, IL18R1, IL18RAP, IL23R, IL26, IL27RA, IL2RG, IL32, IL4I1, IL7R, ILF2, IMP3, IMPDH2, INTS6, IQGAP2, IRF1, IRF2BP2, IRF8, ISCA1, ISG20, ITGA1, ITGA4, ITGB1, ITGB2, ITGB7, ITK, ITM2A, ITM2B, ITM2C, ITPA, IVNS1ABP, JAML, JCHAIN, JPT1, JTB, JUN, JUNB, JUND, KCNAB2, KCNN1, KDELR2, KDM6B, KIF22, KIR2DL3, KLF13, KLF2, KLF3, KLF6, KLHDC4, KLRB1, KLRC1, KLRC2, KLRD1, KLRF1, KLRG1, KRCC1, KRTCAP2, LAG3, LAGE3, LAIR2, LAPTM5, LAT, LBH, LCK, LCP1, LDHA, LDHB, LDLRAP1, LEF1, LEPROTL1, LGALS1, LGALS3, LIMD2, LIMS1, LMAN2, LMNA, LMO4, LPAR6, LPIN2, LPXN, LSM1, LSM2, LSM4, LSP1, LST1, LTA, LTB, LTK, LTV1, LY6E, LYAR, LYRM4, LYST, LYZ, MACROH2A1, MAD1L1, MAF, MAFF, MAGED2, MAL, MAN1A2, MAP2K2, MAP3K8, MAPKAPK3, MARK3, MATK, MCUB, MDH1, MDH2, ME1, METTL23, METTL5, MFNG, MGAT1, MICOS10, MID1IP1, MIDN, MIEN1, MIF, MKRN1, MLEC, MLX, MMADHC, MPG, MRFAP1, MT-ATP6, MT-CO1, MT-CO2, MT-CO3, MT-CYB, MT-ND1, MT-ND2, MT-ND3, MT-ND4, MT-ND4L, MT-ND5, MT1E, MT1G, MT2A, MTMR14, MTPN, MXD4, MYADM, MYBL1, MYC, MYL12B, MYLIP, MYO1F, MYO1G, MZB1, NAA20, NAA38, NABP1, NAMPT, NAP1L1, NBDY, NBEAL1, NCAM1, NCF1, NCOR1, NCOR2, NCR3, NDFIP1, NDUFA12, NDUFA2, NDUFAF8, NDUFB10, NDUFB3, NDUFB4, NDUFS2, NDUFS5, NDUFS7, NDUFV1, NDUFV2, NELFCD, NELL2, NFATC2, NFKBIA, NFKBID, NFKBIZ, NHERF1, NHP2, NKG7, NME4, NMRK1, NOB1, NOP56, NPC2, NPM1, NR1D1, NR1H2, NR4A1, NR4A2, NSA2, NSUN6, NTPCR, NUBP2, NUCB2, NUCLEOLIN, NUDT22, NUTF2, NXT1, OASL, ODF2L, OPTN, OSTC, OXNAD1, P2RY11, P4HB, PA2G4, PAG1, PARK7, PARP8, PATL2, PCED1B, PCSK7, PDCD1, PDCD5, PDCD7, PDE4D, PDLIM1, PDLIM2, PEBP1, PERP, PFDN4, PFKFB3, PGK1, PHACTR2, PHB2, PHLDA1, PIAS1, PIGC, PIK3IP1, PIK3R1, PILRB, PIM1, PIM3, PKM, PLAAT3, PLAAT4, PLAC8, PLEK, PLEKHA1, PLEKHF1, PLEKHO1, PLIN2, PLK3, PLP2, PLXND1, PMAIP1, PMF1, PMVK, PNP, PNRC1, POLR2J3, POLR3K, POMP, PPA1, PPFIA1, PPIA, PPIB, PPP1R15A, PPP1R18, PPP1R7, PQBP1, PRDM1, PRDX1, PRDX2, PRDX5, PRELID1, PREX1, PRF1, PRKCB, PRKCH, PRMT1, PRMT9, PRNP, PRPF31, PRR5, PRR5L, PRRG3, PRSS23, PRSS35, PSMA7, PSMB10, PSMB2, PSMB5, PSMB8, PSMB9, PSMC1, PSMC5, PSMD13, PSMD6, PSME2, PSTPIP1, PTGDR, PTGER2, PTGER4, PTMA, PTMS, PTPN22, PTPN4, PTPN6, PTPN7, PTPRC, PTTG1, PYCARD, PYHIN1, RAB1A, RAB27A, RAB37, RAB4A, RAB6B, RAB9A, RAC2, RALBP1, RALY, RAN, RANBP1, RANGRF, RAP2B, RASGRP1, RASGRP2, RASSF1, RBBP6, RBM3, RBM38, RBPJ, RCAN3, REEP5, REL, RELB, RESF1, REXO2, RGCC, RGL4, RGS1, RGS10, RGS14, RGS2, RHEB, RHOC, RHOG, RHOH, RILPL2, RIPOR2, RNASEH2B, RNASEH2C, RNF126, RNF19A, RNH1, RORA, RORC, RPIA, RRAGA, RRAS2, RRS1, RUNX2, RUNX3, S100A10, S100A11, S100A4, S100A6, S100A8, S100A9, S1PR4, S1PR5, SAMD3, SAMHD1, SAMSN1, SAP18, SAR1A, SARS1, SAT1, SATB1, SCAMP2, SCML4, SCP2, SDF2L1, SEC11C, SEC61B, SEC61G, SEC62, SELENOF, SELENOK, SELENOT, SELL, SELPLG, SEPTIN1, SEPTIN6, SERBP1, SERINC5, SERP1, SERPINB1, SERPINB6, SERPINB9, SET, SF3B4, SFXN1, SH2D1A, SH2D2A, SH3BGRL, SH3BGRL3, SH3BP5, SH3YL1, SHKBP1, SIAH2, SIGIRR, SIRAL2, SIRPG, SIT1, SKAP2, SKP1, SLA, SLAMF1, SLAMF7, SLC25A11, SLC25A3, SLC25A5, SLC2A3, SLC3A2, SLC44A2, SLC4A10, SLC52A2, SLF1, SLIRP, SMC3, SMCO4, SNF8, SNRK, SNRPB, SNRPF, SNRPG, SNRPN, SNX5, SOCS1, SOCS2, SOCS3, SOD1, SPATS2L, SPCS1, SPCS2, SPCS3, SPINT2, SPN, SPOCK2, SPON2, SPRY1, SQSTM1, SRA1, SRGN, SRP14, SRPRB, SRRM2, SRSF2, SRSF3, SRSF7, SSR2, SSR3, SSR4, STAT1, STAT4, STING1, STIP1, STK10, STK17A, STK25, STN1, STOM, STT3B, STX5, STXBP2, SUB1, SUCLG1, SUGT1, SUMO1, SUPT3H, SUSD3, SVIP, SYNE1, SYNE2, SYNGR1, SYTL1, SYTL3, TAGAP, TAGLN2, TALDO1, TAX1BP1, TBC1D10C, TBX21, TCF7, TECR, TES, TESC, TESPA1, TEX264, TGFB1, TGFBR2, TGIF1, THEMIS2, TIGIT, TIMM13, TIMM8B, TIMP1, TIPIN, TKT, TLE1, TM2D3, TMBIM6, TMC6, TMED10, TMED2, TMED3, TMED9, TMEM107, TMEM109, TMEM123, TMEM126B, TMEM141, TMEM14B, TMEM14C, TMEM167A, TMEM208, TMEM230, TMEM258, TMEM259, TMEM59, TMEM71, TMIGD2, TMSB10, TNF, TNFAIP3, TNFAIP8, TNFRSF1A, TNFRSF1B, TNFRSF25, TNFRSF9, TNFSF10, TNFSF12, TNFSF14, TNIP3, TNRC6C, TOB1, TOMM20, TOMM22, TOX, TPD52, TPI1, TPM4, TPRKB, TPST2, TPT1, TRABD, TRAF3IP3, TRAM1, TRAPPC2L, TRAT1, TRIM56, TSPAN14, TSPAN15, TSTD1, TTC1, TTC3, TTC38, TTC39C, TUBA1A, TUBA1B, TUBA4A, TUBB, TUBB4B, TWF2, TXK, TXN2, TXNDC17, TXNL1, TXNL4A, TYMP, TYROBP, TZMP1, UBA1, UBB, UBE2A, UBE2E3, UBE2F, UBE2K, UBE2L6, UBTF, UCP2, UPF3A, UPF3B, UQCC2, UQCC3, UQCRC1, UQCRFS1, UQCRH, USP15, UTS2, VAMP5, VCAM1, VCP, VIM, VMP1, VOPP1, VSIR, WASF2, WBP2, WIPF1, WNK1, WSB1, XAB2, XBP1, XCL1, XCL2, YARS1, YBX1, YBX3, YIF1A, YPEL3, YPEL5, YTHDF2, YWHAE, YWHAH, ZBTB16, ZBTB38, ZC3H12A, ZCCHC17, ZCRB1, ZDHHC12, ZEB2, ZFP36L1, ZNF331, ZNF683, ZNF80, ZNF90
Column: gnl-19-3-410-supple2.xlsx-GNL23-0345_SUP_TBL_6_DEGs-gene_name

Paper: PMC12070210
